Paper: PMC8448965 (part 1 of 2)
Source: Rummagene, which extracts columns of genes from supplementary tables. Genes are given as human symbols even where the study used another organism, and not in the table's order.

Column: PRCA-15-0-s002.xls-Supplementary_Table_2-Unnamed_7
Caption: pathways were enriched in the DU145‐HF cells compared to the DU145‐PAR (Figure 3C) (Table **S2**)  Supporting information  Click here for additional data file
Genes (23): PSMD14, GEMIN4, ABCC1, RAB9A, ECSIT, TGFBI, ORC5, CDK2, CTH, TCOF1, DBT, POLA2, EHHADH, COX4I1, PRDX4, VAMP3, ENO2, CDA, ALAS1, SOWAHC, STAG1, SLC19A1, F2

Column: PRCA-15-0-s002.xls-Supplementary_Table_2-Unnamed_8
Caption: pathways were enriched in the DU145‐HF cells compared to the DU145‐PAR (Figure 3C) (Table **S2**)  Supporting information  Click here for additional data file
Genes (28): SLC25A1, USP11, TNC, ASF1A, VAMP3, PLK1, STAG1, COX4I1, RPS6KA3, NOTCH2, SEC22B, OXSR1, THBS1, DHRS7B, NDRG1, GGA2, IFIT1, ENO2, VDAC3, POLA2, SLC19A1, DLST, APC, PDK3, PSMD14, F3, ALAS1, SLC7A5

Column: PRCA-15-0-s002.xls-Supplementary_Table_2-Unnamed_9
Caption: pathways were enriched in the DU145‐HF cells compared to the DU145‐PAR (Figure 3C) (Table **S2**)  Supporting information  Click here for additional data file
Genes (28): COPS5, POLA2, FARP1, SEC31A, SOWAHC, POLA1, STOM, CD44, MID1, SLC29A2, PSMD14, PLOD2, ALDH18A1, SERPINC1, HCCS, SOD2, SLC2A1, HMOX2, GGA2, EIF4EBP1, LDHA, HSPD1, HMGB3, NQO2, VAMP7, ENO2, MAPK1, NT5C3A

Column: PRCA-15-0-s002.xls-Supplementary_Table_2-Unnamed_10
Caption: pathways were enriched in the DU145‐HF cells compared to the DU145‐PAR (Figure 3C) (Table **S2**)  Supporting information  Click here for additional data file
Genes (30): MGST1, PEX14, POLR2E, RPS6KA3, ARHGEF12, CD44, ECSIT, ARL6IP1, TXN, MTRR, REEP5, MAP3K7, MARCKS, SEC31A, HMGB3, HSD17B10, SERBP1, DNAJA4, ORC2, PUS1, SNX2, EPHX1, SUPV3L1, VDAC3, THBS1, CTH, NOTCH2, PSMD14, HMOX1, TFRC

Column: PRCA-15-0-s002.xls-Supplementary_Table_2-Unnamed_11
Caption: pathways were enriched in the DU145‐HF cells compared to the DU145‐PAR (Figure 3C) (Table **S2**)  Supporting information  Click here for additional data file
Genes (32): PDHA1, FAS, EIF4EBP1, XPC, PDK3, HIBCH, VPS28, TFRC, LOXL2, ORC2, COPS5, STOM, EGFR, SLC7A5, TXNRD2, HMOX1, ARHGAP29, XPOT, DBT, HSD17B10, RAB2A, POLE, ARFIP2, SERBP1, DCTPP1, PLOD1, ARFGAP3, NDUFAF4, P4HA1, AURKB, ATP6AP1, NDUFS2

Column: PRCA-15-0-s002.xls-Supplementary_Table_2-Unnamed_12
Caption: pathways were enriched in the DU145‐HF cells compared to the DU145‐PAR (Figure 3C) (Table **S2**)  Supporting information  Click here for additional data file
Genes (30): JUN, COQ9, ATG4B, IRS2, COPS5, MT2A, VDAC3, ANLN, LAMP2, NME1, UBE2L6, SLC2A1, ATP6V0D1, POLE, MRTO4, MAPK1, HIBCH, TCOF1, TFRC, PAXIP1, TNC, NAPA, THBS1, PDHA1, PRDX1, ALDH18A1, DHRS7B, ARL6IP1, KIF15, SLC25A1

Column: PRCA-15-0-s002.xls-Supplementary_Table_2-Unnamed_13
Caption: pathways were enriched in the DU145‐HF cells compared to the DU145‐PAR (Figure 3C) (Table **S2**)  Supporting information  Click here for additional data file
Genes (30): MRPS22, AURKB, ABCB6, MAPK1, TXNRD2, SLC2A1, EDIL3, CTPS1, RPS6KA3, PRKAR2A, TGFB2, GCLC, LOXL2, ALDH3A2, POLE, GRWD1, DECR1, PLK1, SLC19A1, SDAD1, TYMS, ALDH7A1, TSC1, NT5C3A, HSP90B1, IRS2, FARP1, LDLR, RAD21, DLST

Column: PRCA-15-0-s002.xls-Supplementary_Table_2-Unnamed_14
Caption: pathways were enriched in the DU145‐HF cells compared to the DU145‐PAR (Figure 3C) (Table **S2**)  Supporting information  Click here for additional data file
Genes (32): POLE, PPM1B, PRPS2, SEC22B, SQLE, TFB2M, DHCR24, HOOK3, HMOX2, G6PD, SLC7A5, CALR, PRKDC, BASP1, CPT2, TAF9, P4HA1, SRPRB, PLOD2, DST, CDK2, DECR1, NOTCH2, XPC, COX11, FAM162A, HK2, XPOT, CDKN2A, PLK1, ERRFI1, GBE1

Column: PRCA-15-0-s002.xls-Supplementary_Table_2-Unnamed_15
Caption: pathways were enriched in the DU145‐HF cells compared to the DU145‐PAR (Figure 3C) (Table **S2**)  Supporting information  Click here for additional data file
Genes (31): EGFR, PSEN1, RALB, JUN, ODF2, NOLC1, CALR, NSDHL, SYNPO, WFS1, SLC25A12, AURKB, ITGAV, PRDX4, HPRT1, POLD3, ACOX1, HSPD1, HIBCH, LDHA, AK4, GYS1, PLOD1, TK1, NT5E, NME1, NIP7, MGST1, MARCKS, M6PR, ATP6V0D1

Column: PRCA-15-0-s002.xls-Supplementary_Table_2-Unnamed_16
Caption: pathways were enriched in the DU145‐HF cells compared to the DU145‐PAR (Figure 3C) (Table **S2**)  Supporting information  Click here for additional data file
Genes (33): LMNB1, CTPS1, CAV1, ACADVL, SOD2, FASTKD4, ETS1, DECR1, MET, VPS28, PAXIP1, CBX5, CALR, KIF11, TSC1, GSN, CDK1, SLC25A11, RRP12, TOMM40, HPRT1, HSPD1, FTL, TP53, UQCR10, TUBB2A, MAPK1, EDIL3, SQLE, NNMT, PAK4, HSDL2, EGFR

Column: PRCA-15-0-s002.xls-Supplementary_Table_2-Unnamed_17
Caption: pathways were enriched in the DU145‐HF cells compared to the DU145‐PAR (Figure 3C) (Table **S2**)  Supporting information  Click here for additional data file
Genes (33): PDLIM1, ECD, POLR2D, TP53, DDX18, SEC11A, PDP1, STAG1, VDAC1, P4HA2, CPT2, PPM1B, LMNB1, ITGAV, RCL1, SLC25A5, ARFIP1, KIF15, GSN, EIF4E, JUNB, ROCK1, CPOX, SLC38A1, SLC1A5, JUN, GBE1, MRPS18B, GYS1, USO1, SQSTM1, SKIC3, NBN

Column: PRCA-15-0-s002.xls-Supplementary_Table_2-Unnamed_18
Caption: pathways were enriched in the DU145‐HF cells compared to the DU145‐PAR (Figure 3C) (Table **S2**)  Supporting information  Click here for additional data file
Genes (34): ATP1B3, P4HA2, SEC61A1, EXOSC2, HSP90B1, ABCB6, HK2, CAV1, PWP1, MYH9, NME1, LDHA, DST, KIF11, VDAC1, YWHAH, LAMP2, CLU, NOP56, CSE1L, CTH, PDS5B, TRA2B, NDUFS2, ACOX1, HSD17B11, POLD3, PLK1, GSR, ATP6AP1, ACTR2, COL4A2, PLOD2, WFS1

Column: PRCA-15-0-s002.xls-Supplementary_Table_2-Unnamed_19
Caption: pathways were enriched in the DU145‐HF cells compared to the DU145‐PAR (Figure 3C) (Table **S2**)  Supporting information  Click here for additional data file
Genes (32): AP3S1, IRS2, HSPD1, LLGL1, PSPH, CDKN2A, ITGA5, AP2M1, DCP1A, SDC4, CASP7, COQ9, HMGCL, HSPE1, ATL2, ARFGAP1, KDM3A, KIF20A, ROCK1, PURA, POLR2G, PLK1, NQO1, HSP90B1, ACACA, HMMR, SLC25A5, GCLM, SNRPB2, M6PR, NAPA, ECI1

Column: PRCA-15-0-s002.xls-Supplementary_Table_2-Unnamed_20
Caption: pathways were enriched in the DU145‐HF cells compared to the DU145‐PAR (Figure 3C) (Table **S2**)  Supporting information  Click here for additional data file
Genes (31): HADH, TRAF2, COX7A2L, ITPR2, BANF1, P4HA2, TP53, KIF2C, NIP7, M6PR, FASTKD4, SLC1A5, GBF1, COPE, NQO1, SUCLA2, CYCS, FAM162A, DST, RBBP7, RNMT, TRA2B, LIG1, ALG1, LDHA, MYO1E, KIF20B, SRPRB, HPRT1, ATL2, CDC42BPA

Column: PRCA-15-0-s002.xls-Supplementary_Table_2-Unnamed_21
Caption: pathways were enriched in the DU145‐HF cells compared to the DU145‐PAR (Figure 3C) (Table **S2**)  Supporting information  Click here for additional data file
Genes (31): CPT1A, PWP1, ABCC1, PREB, NME1, IDH3B, COPE, RAE1, HADH, PLOD2, PHB1, P4HA1, NUP98, ACADVL, SDC4, MGLL, NEDD4L, RPA2, AP3S1, ABR, PAK4, POLR2E, SEC31A, RRP9, CFL1, NUP107, GPC1, ISCU, HMMR, M6PR, WASF2

Column: PRCA-15-0-s002.xls-Supplementary_Table_2-Unnamed_22
Caption: pathways were enriched in the DU145‐HF cells compared to the DU145‐PAR (Figure 3C) (Table **S2**)  Supporting information  Click here for additional data file
Genes (30): HSPA9, NR3C1, P4HA1, AK4, ABR, TRA2B, RMDN3, ACO2, MAPK8, TOP2A, CDK2, NUP107, DHCR24, CLIP2, GLA, RPA2, CTSC, MGLL, PRDX6, ARPC3, PHB2, SEC11A, AIMP2, NOP56, SDCBP, PREB, CAP2, SUPV3L1, MTHFD2, POLD3

Column: PRCA-15-0-s002.xls-Supplementary_Table_2-Unnamed_23
Caption: pathways were enriched in the DU145‐HF cells compared to the DU145‐PAR (Figure 3C) (Table **S2**)  Supporting information  Click here for additional data file
Genes (27): DST, NME1, ITGB1, B3GAT3, ECI1, SEC31A, CENPF, KIF2C, REEP5, RPN1, HSD17B4, SPCS3, MAD2L1, EXOSC8, PDS5B, EIF4A3, CMBL, DGCR8, EGFR, ACSL3, MT2A, MYBBP1A, YKT6, RCL1, TIMM8B, ETF1, STAT2

Column: PRCA-15-0-s002.xls-Supplementary_Table_2-Unnamed_24
Caption: pathways were enriched in the DU145‐HF cells compared to the DU145‐PAR (Figure 3C) (Table **S2**)  Supporting information  Click here for additional data file
Genes (28): UQCR10, DUSP3, SDF2L1, SRM, NUP98, LIG1, KIF2C, CDC20, AKAP13, USO1, TRA2B, PDHB, SLC1A5, SUCLA2, HMGCS1, LSM1, CALR, CAPG, TAF9, FAM162A, ARFIP1, MFN2, HMMR, SLC16A3, ETF1, LAS1L, RAB2A, TOP2A

Column: PRCA-15-0-s002.xls-Supplementary_Table_2-Unnamed_25
Caption: pathways were enriched in the DU145‐HF cells compared to the DU145‐PAR (Figure 3C) (Table **S2**)  Supporting information  Click here for additional data file
Genes (29): SDF2L1, PRKAR2A, CUL4A, POLD1, AURKA, GRWD1, MRPS30, EIF4E, HDAC6, CDC20, CALR, CTH, ACO2, LDHA, TRIP13, MRTO4, SLC2A1, YKT6, HSPE1, GPD2, EXOC2, RAE1, CBX5, RICTOR, CPT1A, HCCS, DECR1, FAS, NAPG

Column: PRCA-15-0-s002.xls-Supplementary_Table_2-Unnamed_26
Caption: pathways were enriched in the DU145‐HF cells compared to the DU145‐PAR (Figure 3C) (Table **S2**)  Supporting information  Click here for additional data file
Genes (28): ATAD2, P4HA1, RRP9, LMNB1, NOC4L, GPD2, RRM2, ECD, SEC11A, TPD52, PLOD2, ITPA, PES1, POM121, FKBP2, PVR, HSD17B10, EIF4G2, HADHA, TNPO2, PSMD7, AIFM1, CENPF, TOP2A, AP2M1, LDHA, UQCR10, CDC20

Column: PRCA-15-0-s002.xls-Supplementary_Table_2-Unnamed_27
Caption: pathways were enriched in the DU145‐HF cells compared to the DU145‐PAR (Figure 3C) (Table **S2**)  Supporting information  Click here for additional data file
Genes (28): POLA1, RAP1GDS1, BIRC5, EGFR, ACSL3, ZW10, MCM5, CAB39, PYGB, AP2B1, IDH3B, CANX, NOP2, CYB5B, PGM1, UBE2C, MFN2, DCP1A, DLG1, NOP56, ATG4B, RRP9, POR, MYH9, HSD17B4, RRM2B, RRM2, TRA2B

Column: PRCA-15-0-s002.xls-Supplementary_Table_2-Unnamed_28
Caption: pathways were enriched in the DU145‐HF cells compared to the DU145‐PAR (Figure 3C) (Table **S2**)  Supporting information  Click here for additional data file
Genes (28): ACOX1, HSP90AA1, GYS1, HSPA9, NOP2, NUDT9, UBE2S, RPA2, CTSC, SNRPB2, LDHA, KIF20B, TMX1, TOP2A, ACO2, PPT1, PHB2, DDX18, POLD3, ANLN, AIFM1, DLST, GUK1, YWHAB, SDAD1, AK4, EIF4A2, NSDHL

Column: PRCA-15-0-s002.xls-Supplementary_Table_2-Unnamed_29
Caption: pathways were enriched in the DU145‐HF cells compared to the DU145‐PAR (Figure 3C) (Table **S2**)  Supporting information  Click here for additional data file
Genes (27): DST, CRAT, KIF20A, ETF1, VDAC2, EIF4E, DLGAP5, MCM6, NOLC1, SEC24D, SDC4, ECI1, RNMT, HOMER1, HSPA9, RAB5A, PDS5B, RAD50, COX17, MGST3, MAPKAP1, ALDH3A2, HADHB, DCTPP1, NOP56, RASA2, SLC2A1

Column: PRCA-15-0-s002.xls-Supplementary_Table_2-Unnamed_30
Caption: pathways were enriched in the DU145‐HF cells compared to the DU145‐PAR (Figure 3C) (Table **S2**)  Supporting information  Click here for additional data file
Genes (27): GBF1, HSP90B1, EIF4A3, PCNA, AURKA, GLA, PPP2R1B, TP53, PSMB3, EIF4G2, ARF6, TRA2B, KIF2C, IMMT, CASP7, WDR74, PDHA1, PRDX1, POLR2I, EGFR, IDH3A, INCENP, SLC25A11, CRAT, LDHA, TMX1, DLGAP5

Column: PRCA-15-0-s002.xls-Supplementary_Table_2-Unnamed_31
Caption: pathways were enriched in the DU145‐HF cells compared to the DU145‐PAR (Figure 3C) (Table **S2**)  Supporting information  Click here for additional data file
Genes (25): PLK1, NME1, ECHS1, IDH3G, MCM6, SQSTM1, LSM2, AURKA, KIF23, TXN, PDIA6, HCCS, ATP1A1, F3, ARFGEF1, IMPDH2, POP4, TOMM40, BYSL, GFPT1, PDHB, BIRC5, PRDX1, MDH1, POLR3C

Column: PRCA-15-0-s002.xls-Supplementary_Table_2-Unnamed_32
Caption: pathways were enriched in the DU145‐HF cells compared to the DU145‐PAR (Figure 3C) (Table **S2**)  Supporting information  Click here for additional data file
Genes (25): DECR1, GBE1, PRKDC, AAAS, POR, HADHB, NOLC1, INCENP, HSPA5, SRM, VPS4B, CYB5R3, NBN, ANKZF1, PAIP1, PSMD8, NAP1L1, AURKA, UMPS, YKT6, GCLC, CRAT, SEC24D, CAPZB, SRSF10

Column: PRCA-15-0-s002.xls-Supplementary_Table_2-Unnamed_33
Caption: pathways were enriched in the DU145‐HF cells compared to the DU145‐PAR (Figure 3C) (Table **S2**)  Supporting information  Click here for additional data file
Genes (25): LDHA, MTHFD2, SUCLA2, CDC27, STX16, TPX2, MPHOSPH10, MAD2L1, COPB1, PCNA, ACO2, PREB, UBE2S, BLVRA, NFYB, RPA2, SLC25A1, CD2AP, TPI1, HSD17B10, RASA2, PMPCA, POLE4, HK2, YKT6

Column: PRCA-15-0-s002.xls-Supplementary_Table_2-Unnamed_34
Caption: pathways were enriched in the DU145‐HF cells compared to the DU145‐PAR (Figure 3C) (Table **S2**)  Supporting information  Click here for additional data file
Genes (25): HADHB, POLD1, ATP1A1, POM121, EDC4, NOLC1, EPHX2, ACADVL, SLC16A3, KIF23, TOP2A, SLC25A10, PDS5B, YWHAZ, GMPPA, GAA, CA2, TARBP2, SNX2, SF3B3, ATP6V1E1, ETF1, CDC20, CANX, HMMR

Column: PRCA-15-0-s002.xls-Supplementary_Table_2-Unnamed_35
Caption: pathways were enriched in the DU145‐HF cells compared to the DU145‐PAR (Figure 3C) (Table **S2**)  Supporting information  Click here for additional data file
Genes (24): IGF2R, AURKA, KIF2C, PEX14, ACAA2, KIF22, GCLC, PTTG1, LDHA, ME2, WASF2, PDHA1, PRIM1, GBE1, COPB1, MELK, NFYB, ACOX1, HPRT1, DCTN1, MGST3, SMARCC1, SF3B3, GALK1

Column: PRCA-15-0-s002.xls-Supplementary_Table_2-Unnamed_36
Caption: pathways were enriched in the DU145‐HF cells compared to the DU145‐PAR (Figure 3C) (Table **S2**)  Supporting information  Click here for additional data file
Genes (24): CLASP1, TYMS, DLAT, POLR2H, NOTCH2, ECHS1, ATP6V1E1, MTHFD2, KIF22, HK2, PC, AP2B1, TIMM13, CDC20, ATP1B3, CEBPB, ZW10, TPI1, AP3S1, AK4, PRDX4, EPHX1, YWHAZ, ARFGEF1

Column: PRCA-15-0-s002.xls-Supplementary_Table_2-Unnamed_37
Caption: pathways were enriched in the DU145‐HF cells compared to the DU145‐PAR (Figure 3C) (Table **S2**)  Supporting information  Click here for additional data file
Genes (23): RABGAP1, FADS1, CDK1, LIG1, MDH1, HK2, COPB2, ALDH2, DDX10, HSPE1, PLK1, RSL1D1, ACADSB, USP11, NOP56, INCENP, MRPS18B, IMPDH2, HSP90AA1, USO1, CIT, ACAA2, HSD17B11

Column: PRCA-15-0-s002.xls-Supplementary_Table_2-Unnamed_38
Caption: pathways were enriched in the DU145‐HF cells compared to the DU145‐PAR (Figure 3C) (Table **S2**)  Supporting information  Click here for additional data file
Genes (24): ZW10, ILF2, RRM2, RFC3, VCL, PTCD3, YWHAQ, PLOD1, SMS, DECR1, ZWINT, PBK, DCTPP1, SLC25A10, PTTG1, COXFA4, FAH, CRAT, PAIP1, MON2, TMED10, RPS14, HMGCS1, CDC27

Column: PRCA-15-0-s002.xls-Supplementary_Table_2-Unnamed_39
Caption: pathways were enriched in the DU145‐HF cells compared to the DU145‐PAR (Figure 3C) (Table **S2**)  Supporting information  Click here for additional data file
Genes (24): AAAS, TOP2A, HSPA9, TPX2, CLTA, AIFM1, GFPT1, CCT4, ECHS1, PPT1, RPS14, CDC27, CALR, PALLD, GPD2, TUBB2A, OAT, KPNA2, CDC20, SUPT5H, RASAL2, HDLBP, BCKDHA, ACO2

Column: PRCA-15-0-s002.xls-Supplementary_Table_2-Unnamed_40
Caption: pathways were enriched in the DU145‐HF cells compared to the DU145‐PAR (Figure 3C) (Table **S2**)  Supporting information  Click here for additional data file
Genes (23): MAD2L1, MCM6, SSR1, COPB2, EIF1B, MGST3, CPT2, PRDX6, EPHX2, G3BP1, AK4, AP3S1, ATAD2, MDH1, SEC11A, RFC3, CLIP2, PABPC4, KIF22, NDUFS2, HAX1, RASAL2, PDHB

Column: PRCA-15-0-s002.xls-Supplementary_Table_2-Unnamed_41
Caption: pathways were enriched in the DU145‐HF cells compared to the DU145‐PAR (Figure 3C) (Table **S2**)  Supporting information  Click here for additional data file
Genes (23): IMMT, KIF2C, HMGCL, PLK1, SPTBN1, KIF4A, AP3B1, KIF22, IMPDH2, EXOSC10, PGM1, TIMM50, NUDT9, DNAJC3, HDLBP, GTF2F1, RAB34, KIF11, RRM2, HSP90AB1, ADAM10, G6PD, RRP9

Column: PRCA-15-0-s002.xls-Supplementary_Table_2-Unnamed_42
Caption: pathways were enriched in the DU145‐HF cells compared to the DU145‐PAR (Figure 3C) (Table **S2**)  Supporting information  Click here for additional data file
Genes (23): SMARCC1, HMMR, RUVBL2, CACYBP, HK2, ATRX, ALDOA, CNOT2, RAN, MYO1E, PLK1, STX12, DNM1L, ECHS1, ACAT2, NOTCH2, DLAT, CDA, SLC7A5, COPB2, SEC61A1, FASTKD4, DLST

Column: PRCA-15-0-s002.xls-Supplementary_Table_2-Unnamed_43
Caption: pathways were enriched in the DU145‐HF cells compared to the DU145‐PAR (Figure 3C) (Table **S2**)  Supporting information  Click here for additional data file
Genes (22): GPC1, EXOSC9, RPA2, EIF4H, CDK1, TUBGCP2, DNM1L, CSTF3, HYOU1, RPN1, PC, PSME1, GLUD1, GRPEL1, NAP1L1, PREB, HSPA9, ILF3, PTTG1, MON2, HSP90AB1, MRPS11

Column: PRCA-15-0-s002.xls-Supplementary_Table_2-Unnamed_44
Caption: pathways were enriched in the DU145‐HF cells compared to the DU145‐PAR (Figure 3C) (Table **S2**)  Supporting information  Click here for additional data file
Genes (23): LBR, MRPL15, TSG101, SQSTM1, VPS45, CKAP5, SLC1A5, DNAJC3, UBA2, KIF22, COPB2, PMM2, NDUFS3, TIMELESS, GPD2, INCENP, ACO2, PSAT1, POLR2D, ACAT1, GNAS, CHEK1, NCBP1

Column: PRCA-15-0-s002.xls-Supplementary_Table_2-Unnamed_45
Caption: pathways were enriched in the DU145‐HF cells compared to the DU145‐PAR (Figure 3C) (Table **S2**)  Supporting information  Click here for additional data file
Genes (23): ARFGAP3, PPP1R8, LMNB1, EPB41L2, PGK1, RAB9A, HPRT1, PDHB, HSPA5, BANF1, TSG101, CPT2, PRC1, TUBA4A, AIFM1, TK1, GSR, G6PD, MTHFD2, AK3, RREB1, DDX18, RTN3

Column: PRCA-15-0-s002.xls-Supplementary_Table_2-Unnamed_46
Caption: pathways were enriched in the DU145‐HF cells compared to the DU145‐PAR (Figure 3C) (Table **S2**)  Supporting information  Click here for additional data file
Genes (23): MRPS22, PCNA, RETSAT, ALDH7A1, RRM2B, SMARCC1, LMAN1, ARPC5L, TOMM22, TST, KIF5B, PGM1, CDK1, EIF4A1, GOT2, NCBP2, KPNA2, RASAL2, FSCN1, ACSL4, FBL, AP2M1, DDX18

Column: PRCA-15-0-s002.xls-Supplementary_Table_2-Unnamed_47
Caption: pathways were enriched in the DU145‐HF cells compared to the DU145‐PAR (Figure 3C) (Table **S2**)  Supporting information  Click here for additional data file
Genes (21): TYMS, NT5E, NOLC1, IDH3A, PGK1, AP3B1, STX12, DLAT, BCL2L13, ALDOA, YWHAG, ACTR2, G3BP1, ECT2, PARN, NOP56, RAPGEF6, NCBP2, ARFGAP1, FKBP4, HSP90B1

Column: PRCA-15-0-s002.xls-Supplementary_Table_2-Unnamed_48
Caption: pathways were enriched in the DU145‐HF cells compared to the DU145‐PAR (Figure 3C) (Table **S2**)  Supporting information  Click here for additional data file
Genes (19): ECI2, CSE1L, STAU1, UCHL5, CS, SLC25A13, EXOSC4, ARFGEF2, HS2ST1, IDH3G, TMED10, TLK1, ASF1A, UPF1, PSMD13, GOT2, RPS10, YWHAE, IMMT

Column: PRCA-15-0-s002.xls-Supplementary_Table_2-Unnamed_49
Caption: pathways were enriched in the DU145‐HF cells compared to the DU145‐PAR (Figure 3C) (Table **S2**)  Supporting information  Click here for additional data file
Genes (20): PRDX4, TRIO, CUL4A, NF1, POR, EXOSC10, VAMP7, SDC1, IDI1, LIG3, SLC25A3, PYGB, AP2M1, NUP205, TRIP13, MTCH2, HADHB, PSMB3, IMPDH2, IMMT

Column: PRCA-15-0-s002.xls-Supplementary_Table_2-Unnamed_50
Caption: pathways were enriched in the DU145‐HF cells compared to the DU145‐PAR (Figure 3C) (Table **S2**)  Supporting information  Click here for additional data file
Genes (19): RAB14, CYB5A, NDUFS7, VDAC2, PGAM1, ATP6V1H, MCM6, KIF15, HSPA5, FGD6, HMMR, RETSAT, MAD2L1, KIF4A, GOT2, SAMM50, BCKDHA, HSPA8, NUP205

Column: PRCA-15-0-s002.xls-Supplementary_Table_2-Unnamed_51
Caption: pathways were enriched in the DU145‐HF cells compared to the DU145‐PAR (Figure 3C) (Table **S2**)  Supporting information  Click here for additional data file
Genes (17): CUL3, C1QBP, ARF6, PURA, ALDOA, KIF22, NDUFA5, CDC27, MRPL11, PITPNB, ECH1, KIF4A, TSG101, TPI1, FKBP2, PSMC6, NDUFS2

Column: PRCA-15-0-s002.xls-Supplementary_Table_2-Unnamed_52
Caption: pathways were enriched in the DU145‐HF cells compared to the DU145‐PAR (Figure 3C) (Table **S2**)  Supporting information  Click here for additional data file
Genes (18): RPA2, RASAL2, ACADM, SRSF7, NDUFS3, MCM6, ANKZF1, ACACA, GOT2, PGM1, CCT3, SLC25A6, TIMM8B, CUL5, ZW10, TKT, ARCN1, MYO9B

Column: PRCA-15-0-s002.xls-Supplementary_Table_2-Unnamed_53
Caption: pathways were enriched in the DU145‐HF cells compared to the DU145‐PAR (Figure 3C) (Table **S2**)  Supporting information  Click here for additional data file
Genes (18): HPRT1, SLC25A3, LBR, MAPK14, LGALS1, USO1, TALDO1, ECHS1, CUL3, LMNB1, B3GAT3, HADHA, EXOSC7, GLA, GRPEL1, LYAR, SPTBN1, PGK1

Column: PRCA-15-0-s002.xls-Supplementary_Table_2-Unnamed_54
Caption: pathways were enriched in the DU145‐HF cells compared to the DU145‐PAR (Figure 3C) (Table **S2**)  Supporting information  Click here for additional data file
Genes (18): STAM, PABPC1, ECT2, CYC1, PGLS, SUCLA2, SLC7A5, SERPINH1, HNRNPA2B1, HADH, BCL2L13, PRPS1, GMPS, TIMM50, NUP205, ARHGAP29, EED, ATRX

Column: PRCA-15-0-s002.xls-Supplementary_Table_2-Unnamed_55
Caption: pathways were enriched in the DU145‐HF cells compared to the DU145‐PAR (Figure 3C) (Table **S2**)  Supporting information  Click here for additional data file
Genes (15): SSR1, AK3, TCP1, HNRNPU, ILF2, PHB2, PRIM2, CMPK1, TUBA4A, NUP205, FASTKD4, YWHAE, KIF11, LRPPRC, AURKA

Column: PRCA-15-0-s002.xls-Supplementary_Table_2-Unnamed_56
Caption: pathways were enriched in the DU145‐HF cells compared to the DU145‐PAR (Figure 3C) (Table **S2**)  Supporting information  Click here for additional data file
Genes (14): AURKA, ACADVL, RAN, TLK1, GOT2, TPI1, PHGDH, NDUFS3, TALDO1, DTYMK, ACADM, LMNB1, NOP56, RICTOR

Column: PRCA-15-0-s002.xls-Supplementary_Table_2-Unnamed_57
Caption: pathways were enriched in the DU145‐HF cells compared to the DU145‐PAR (Figure 3C) (Table **S2**)  Supporting information  Click here for additional data file
Genes (13): CLASP1, ISCU, LRPPRC, SDHB, IMMT, TCP1, COX17, ATP2A2, SF3A1, MKI67, KPNA2, SRSF10, PSIP1

Column: PRCA-15-0-s002.xls-Supplementary_Table_2-Unnamed_58
Caption: pathways were enriched in the DU145‐HF cells compared to the DU145‐PAR (Figure 3C) (Table **S2**)  Supporting information  Click here for additional data file
Genes (12): HSPD1, PTTG1, RETSAT, PRC1, PGK1, HADH, RFC1, CUL1, BRCA1, NDUFS7, CCT6A, DYNC1H1

Column: PRCA-15-0-s002.xls-Supplementary_Table_2-Unnamed_59
Caption: pathways were enriched in the DU145‐HF cells compared to the DU145‐PAR (Figure 3C) (Table **S2**)  Supporting information  Click here for additional data file
Genes (12): ACADSB, HNRNPA3, DDX39A, DLGAP5, MGST3, PGK1, KIF18B, PSAT1, VCL, PSMD8, CUL5, MTCH2

Column: PRCA-15-0-s002.xls-Supplementary_Table_2-Unnamed_60
Caption: pathways were enriched in the DU145‐HF cells compared to the DU145‐PAR (Figure 3C) (Table **S2**)  Supporting information  Click here for additional data file
Genes (12): MCM6, PHGDH, KIF5B, ATP6V1H, LDLR, RPS3, SPTAN1, HSPA9, HDAC6, DLGAP5, MT2A, FBL

Column: PRCA-15-0-s002.xls-Supplementary_Table_2-Unnamed_61
Caption: pathways were enriched in the DU145‐HF cells compared to the DU145‐PAR (Figure 3C) (Table **S2**)  Supporting information  Click here for additional data file
Genes (12): SYNCRIP, LDHB, ILF3, RFC1, SMARCC1, SRM, CYB5R3, ARHGEF7, PSMC6, SMC4, TUBGCP3, AURKA

Column: PRCA-15-0-s002.xls-Supplementary_Table_2-Unnamed_62
Caption: pathways were enriched in the DU145‐HF cells compared to the DU145‐PAR (Figure 3C) (Table **S2**)  Supporting information  Click here for additional data file
Genes (11): PRC1, SMC4, CCDC88A, CYP51A1, CCT4, OGDH, G3BP1, NCAPD2, ETFA, RPA1, POLE4

Column: PRCA-15-0-s002.xls-Supplementary_Table_2-Unnamed_63
Caption: pathways were enriched in the DU145‐HF cells compared to the DU145‐PAR (Figure 3C) (Table **S2**)  Supporting information  Click here for additional data file
Genes (11): SLC25A4, HNRNPU, UQCRH, HSPD1, CCT6A, DCTPP1, HNRNPA3, CKAP5, LLGL1, KIF4A, NOP56

Column: PRCA-15-0-s002.xls-Supplementary_Table_2-Unnamed_64
Caption: pathways were enriched in the DU145‐HF cells compared to the DU145‐PAR (Figure 3C) (Table **S2**)  Supporting information  Click here for additional data file
Genes (10): EIF3B, TCEA1, IPO7, MCM5, HTRA2, AURKA, SNRPB, GLUD1, KIF15, SRPK1

Column: PRCA-15-0-s002.xls-Supplementary_Table_2-Unnamed_65
Caption: pathways were enriched in the DU145‐HF cells compared to the DU145‐PAR (Figure 3C) (Table **S2**)  Supporting information  Click here for additional data file
Genes (9): CHEK1, ALDOA, PDLIM5, PAICS, ACAA2, CS, MCM7, LRPPRC, EIF4A1

Column: PRCA-15-0-s002.xls-Supplementary_Table_2-Unnamed_66
Caption: pathways were enriched in the DU145‐HF cells compared to the DU145‐PAR (Figure 3C) (Table **S2**)  Supporting information  Click here for additional data file
Genes (8): PRC1, TBCD, RFC3, HSPA4, RPS3, PHB1, NQO2, POR

Column: PRCA-15-0-s002.xls-Supplementary_Table_2-Unnamed_67
Caption: pathways were enriched in the DU145‐HF cells compared to the DU145‐PAR (Figure 3C) (Table **S2**)  Supporting information  Click here for additional data file
Genes (9): BCKDHA, PPP1R8, AIMP2, SSR1, UBA2, MTRR, MAPRE1, PRPS1, ARHGEF7

Column: PRCA-15-0-s002.xls-Supplementary_Table_2-Unnamed_68
Caption: pathways were enriched in the DU145‐HF cells compared to the DU145‐PAR (Figure 3C) (Table **S2**)  Supporting information  Click here for additional data file
Genes (8): CDC42BPA, MCM7, RUVBL2, BCKDHA, IDI1, NNT, AKAP13, NUP153

Column: PRCA-15-0-s002.xls-Supplementary_Table_2-Unnamed_69
Caption: pathways were enriched in the DU145‐HF cells compared to the DU145‐PAR (Figure 3C) (Table **S2**)  Supporting information  Click here for additional data file
Genes (8): ARHGAP5, SLC7A5, AURKA, RHOT2, POLD2, MRPS15, HDAC2, ECH1

Column: PRCA-15-0-s002.xls-Supplementary_Table_2-Unnamed_70
Caption: pathways were enriched in the DU145‐HF cells compared to the DU145‐PAR (Figure 3C) (Table **S2**)  Supporting information  Click here for additional data file
Genes (9): KIF5B, PITPNB, RBBP7, PABPC1, DLAT, PSMD7, RPA1, TUBGCP2, ACADM

Column: PRCA-15-0-s002.xls-Supplementary_Table_2-Unnamed_71
Caption: pathways were enriched in the DU145‐HF cells compared to the DU145‐PAR (Figure 3C) (Table **S2**)  Supporting information  Click here for additional data file
Genes (9): ATP1B1, MYO9B, ATP6V1G1, CYC1, PNO1, CCT5, SMC4, MKI67, HELLS

Column: PRCA-15-0-s002.xls-Supplementary_Table_2-Unnamed_72
Caption: pathways were enriched in the DU145‐HF cells compared to the DU145‐PAR (Figure 3C) (Table **S2**)  Supporting information  Click here for additional data file
Genes (8): MCM7, OPA1, ARPC5L, CCT3, PSMA6, MRPL15, EPB41L2, PRIM2

Column: PRCA-15-0-s002.xls-Supplementary_Table_2-Unnamed_73
Caption: pathways were enriched in the DU145‐HF cells compared to the DU145‐PAR (Figure 3C) (Table **S2**)  Supporting information  Click here for additional data file
Genes (8): SRM, HTRA2, MSH2, YWHAE, MTHFD2, SMC4, NCBP2, SDHB

Column: PRCA-15-0-s002.xls-Supplementary_Table_2-Unnamed_74
Caption: pathways were enriched in the DU145‐HF cells compared to the DU145‐PAR (Figure 3C) (Table **S2**)  Supporting information  Click here for additional data file
Genes (7): DDX39A, MTHFD2, SMC4, VDAC1, PDP1, CUL1, UQCRH

Column: PRCA-15-0-s002.xls-Supplementary_Table_2-Unnamed_75
Caption: pathways were enriched in the DU145‐HF cells compared to the DU145‐PAR (Figure 3C) (Table **S2**)  Supporting information  Click here for additional data file
Genes (7): DDX39A, CCDC88A, GLA, PSMA1, MRPS11, PABPC4, LRPPRC
